Gene lists read by software from the paper's tables and supplementary files (Rummagene). Names were converted to human gene symbols, whatever the organism studied; row order is not kept.

Genes (1998): CCT6B, EFTUD2, TPM2, MRPS18A, RRAS, POLD1, RBCK1, DRC4, ASTE1, RBM6, SBF1, ETV4, ANKRD36, DHPS, ATP5F1D, ERBIN, ITGB1BP1, SRSF5, HIP1R, HACL2, ZC3H18, TAMM41, SLC33A2, POP5, TM4SF1, ARL16, IDH3B, SEC23A, ANXA4, CFAP20, MNMIP1, TTC23, NUDT8, TIMM17B, KDM3A, IMP4, ARHGAP9, LPCAT4, GTPBP4, PQBP1, ZNF711, FANCI, MAMDC4, CALM3, LGALS9, SMYD2, EME1, ELMOD3, DFFB, MAP1LC3A, PTPN18, POT1, RPL31, CALB1, IL1B, UBR1, MAP1B, UNC119, IZUMO4, KLHDC4, H2AZ1, NPR2, FIBP, PDE4C, EDRF1, NOC3L, GUCY1A1, CEP170, MRPL28, PRAM1, TCEA2, USF2, COQ8A, SREK1, SLC44A2, SETDB1, UBL5, CNTROB, KMT5C, TRIM27, PLCB2, COPS5, ADCY6, MED25, EME2, LAT, CD164, DMAC2, VCP, TBC1D25, CDK16, HDAC7, UBXN1, PIK3R5, ZNF264, HLA-C, GSS, MYL6B, EYA1, GALE, ARHGAP30, RPS6KB1, IRAG2, EXOSC2, SPAG4, WBP1, ATAD3B, TPSAB1, TMEM41B, HRAS, DCAF11, SLX4, PML, PAX6, MFF, TRIM41, PLD2, PIAS3, IRF3, ZNF181, CHD4, ADAM8, HPS4, ANKMY1, BIRC2, TRIM6, RBM8A, NKAPD1, MLF2, CCHCR1, TASOR2, CCDC159, MSL1, RCCD1, ZNF34, ACADVL, DXO, JAML, LRP1, HDGF, EML3, NAGPA, DRC12, CREB3, CAPG, TINF2, AGPAT4, ATG13, THOC1, CARS2, MED17, FHIP2B, FLAD1, HAUS7, CARD8, MCAM, DDAH2, CD79A, TPR, TIMCC, ZNF446, TAPBPL, APEH, RPS16, HCFC1R1, IQGAP3, EIF3B, RETREG2, LY6G6D, ATOSB, KAT6B, PHB2, SUGP2, LZTFL1, IFI44, TSEN2, GTF3C2, PILRB, WDR12, DET1, IRF7, TNFRSF14, ZFP69B, STRA6, ECHDC2, HNRNPH1, CWC25, C1R, DDX41, ABCA2, ENO2, DHRS4L2, TRMT13, ZNF12, CCPG1, CYB5A, B4GALNT3, ATG9A, CYP1A1, STRN4, ELF4, STING1, ANKRD36B, PRR11, UBE2V1, IMPDH2, SSR2, LRRC57, SPINT2, EPB41L2, ADCY3, METTL25B, YPEL4, SLC7A6, BCL2L11, POLM, NICN1, PCBP2, PSRC1, SLC25A1, ECSIT, R3HCC1, N4BP2L2, FUS, RPP21, BDH2, GTF2H2, SHMT2, CYBA, SLC6A9, SLC25A37, ZFC3H1, IQCF3, CD151, FTSJ3, GAPDH, SDC3, MTX1, FBXO9, OSBPL7, PRR5, PGGHG, CORO1A, AACS, TOPBP1, APAF1, SSR4, INTS11, KCNK7, SMARCC2, PBXIP1, SLC6A19, RAVER1, MAGED2, SEC31B, AKT1, OGG1, FBF1, RPS4X, RANGRF, PREB, MPPE1, NPEPL1, SPATA20, COQ10A, MYD88, STXBP2, LTA4H, NOL3, PAXX, HAUS5, NACA, TUBA1B, OST4, PHPT1, NTRK1, RPL30, CDC37, COPG1, RPL14, BTBD3, MAP2K7, UQCRC1, ATF4, SFI1, HSD11B1L, ZMYM2, MIB2, KDM3B, MPDU1, CYB5R5, NAT9, CPNE3, PTGS2, GARRE1, MMS19, GRN, ELMO2, PNISR, SH3TC1, HMGN2, NT5DC2, NFKBIA, PIP4P1, RFNG, DGAT1, METTL3, THOC6, LLGL1, ZNF154, USP11, ARMC10, GPAA1, MORF4L1, TOX4, RBM41, COQ8B, BCKDK, DNAJB2, CNPPD1, UNC13D, UNC93B1, PNP, TTC14, ARFGAP1, STRADA, NCLN, CCDC14, POMT2, MAGOHB, UBE2D3, BBS2, ARRDC2, AMZ2, VIM, ZNF517, ARF1, NFKBIZ, STARD9, SNX16, SOCS2, ACTB, CARD9, HDAC3, RRP12, PPME1, TTC5, CCNDBP1, MBD6, NISCH, PIK3C2B, GABARAPL1, HSPA9, TECR, S100A13, CYP4V2, RAD9A, NOMO1, NOX5, KCNC4, APBA3, CEP83, CLTCL1, CELF2, DDX56, TCF4, ORC2, KCP, NDUFB10, HOOK2, HYOU1, PLK3, P2RX4, ING4, IL18BP, DDX19A, RPS11, B4GALT3, BRD2, BICD2, DCAF15, TRAF3IP3, ITGA2B, HNRNPH3, RALGDS, SAMD4A, LUC7L, MRRF, TTC31, CARD19, CENATAC, MRPL49, LARP1B, IL2RG, CALCOCO1, LAIR1, NPM2, DHX37, INTS15, VPS37A, COMTD1, CTC1, SSRP1, TNFRSF4, DENND4C, ARF5, TGFBI, SART1, HSF4, WDR83, ANKLE1, QTRT1, RIN3, MOSPD3, NOL12, SLAIN2, MAP3K1, RNF220, NR1I3, EPSTI1, BRMS1, RPS26, SELENOP, DCUN1D4, SKIL, ACP2, RPS2, MED8, CAPN12, DDX3Y, OXA1L, TCF3, ABCC10, RASGRP2, MLST8, TXNDC12, PFDN5, SUOX, CCNB2, ISYNA1, VPS28, PLPBP, UNC45A, SPEF1, DNHD1, GBP3, LTC4S, CCDC183, TAF9B, NGDN, RGL2, PRKAG1, SLC52A3, LMNA, DNASE1, ERCC2, STIL, COMMD7, TRABD, CFH, CDK5RAP3, NONO, ADGRG5, CREBZF, MECR, QKI, GSTZ1, HTRA2, ILF2, SEMA3B, E2F4, GRM2, METTL2B, FSAF1, PSMB10, PTP4A3, GBP1, ESYT1, ARRDC1, RPL13A, CCDC78, F12, TSPAN32, KLHL21, ATG16L2, EIF4G2, USP5, WDR19, BMI1, LIN37, CDK2, TMEM94, BTN3A1, MMS22L, PCYT2, UNC50, PPIL2, CDK18, FCHSD1, MTUS1, KCNN4, ZNF317, MAF1, ZNF655, TMEM191C, MTCH1, TCEAL4, RINL, MIIP, VARS1, ABCC5, DPF1, TRNAU1AP, AMHR2, WHR1, RELA, ACRV1, PSMC5, SORBS3, DBNL, RPS28, CD72, METTL23, ANKHD1-EIF4EBP3, PDGFC, IFT140, NDUFS3, ACTR1B, OSGEPL1, EDC4, TRMT1, PAF1, HEMK1, FAF2, ITGAL, CPNE2, MBTD1, ADA, SLC52A2, GLG1, DENND4B, TCF25, TROAP, NOP53, DPH7, MCM9, DPY19L3, UBE2T, ITSN2, PHF19, STK11, XRCC1, DAZAP2, DDX55, YIF1B, LYPD3, TRAPPC2L, ZNF653, ALDH3A2, ANAPC5, DDX51, SAP30BP, ELOB, NRBP2, ZBTB17, KLK2, ATP6V0B, RPP30, SAT2, FBXL6, NECAP1, DDX5, FXYD1, RUNDC3A, COX7C, DRG2, NSMF, PRRC2A, IRF5, DSN1, SLC5A6, SLC25A3, TJAP1, CASP2, SULT1A3, RGL4, PRRT3, USE1, LIG3, FKRP, NUBP2, OTUB1, LRTOMT, PGAP3, ELOVL1, TRIP10, BID, CXXC1, NR2C2, AXIN1, EFEMP2, PPM1M, HPD, ITGA5, SRP14, ARHGDIA, STX10, NEK9, PAPOLG, HDAC1, UBXN6, LCN2, PRPF40B, TATDN1, ADD1, ANKRD52, ZNF691, JMJD8, HSP90B1, PDE1B, ZNF692, C2CD2L, MSRB1, CFAP298, ANKRD11, SMARCE1, HLA-DMA, CLK3, TRA2A, RUSC1, APEX1, RABGGTA, CNST, NSD1, COL9A2, IFT88, TMEM234, LEMD2, GAK, CHTOP, PRMT5, GPATCH2L, XPO1, DENND6B, GPD2, THBS1, EIF3M, FAABTP, RBM3, MYO18A, C1orf174, DENND1C, PPP2R3B, KLF8, HTT, ABHD17A, GSTK1, USP14, AP4M1, PSMD8, MED12, DPH1, NUP62, SLC38A9, ARSA, CCT8, WAC, RPS21, ZFAND2B, CTDNEP1, NAPRT, OAZ1, RSKR, KRIT1, NID2, RPS27A, DHRS2, IL12A, VNN2, SLC26A6, TMED9, OCEL1, FARSA, CTSG, GNL3, MRPL52, DOCK8, CCDC74A, TMEM138, LEMD3, MRPL55, RRP8, MOB2, TMEM259, ATG4D, ADM, PCSK7, SHISA5, FXYD5, ABHD14B, CLK1, TRAF4, SMAD3, ICAM2, TCAIM, HPN, TMEM168, TACO1, PLXNB3, BRD9, RPRD1A, CCDC28B, COX4I1, PLD3, ACBD4, STK16, AUP1, LMBR1L, RHOT2, DDX27, MDP1, PNPLA2, AZU1, TERF2, STX16, CDK10, EIF1, WDR45, IFT27, NPIPA1, WRAP73, LGALS4, NKG7, MAT2B, TRMU, SELENOS, PCYT1B, G6PC3, PCK2, DCTN3, ZNF598, PSMD4, GIT1, PSMB9, SEC13, TYROBP, SLC35A5, PARP9, TMEM208, PSMD10, PSMA4, NKTR, PTCD3, UBXN11, PLSCR1, RELL2, PPP1CA, FDX2, CCNG1, PCNX2, GPS2, DOC2A, PKD2, PSMB8, PLAGL1, ESPL1, NAPSA, MYB, GRIN2C, HGS, ANKRD54, ARMCX6, NMRAL1, CIZ1, CCDC88B, CD82, ALDH16A1, GSDMB, CTSA, ETV2, RGS2, MYH7B, NOP2, ARL2, SF3B1, RNF126, MRPS22, NCK1, HAGHL, TPT1, POLR3C, ANKRD28, RPS3A, NCAPD2, MAN2B1, SLC22A5, TKFC, NUDT5, C1orf35, MPDZ, MRPL20, FBL, MYO1G, NDUFS7, CHD6, PLEKHG3, CERS4, CD55, ABCB6, TLCD3A, IL11RA, TRIM66, TRIP6, NUDT17, HSDL1, SPRYD3, BAX, FGD3, SYVN1, DPM2, DNAJC11, RPL37A, HSF1, MMAB, SRA1, TMEM222, DERL2, EML2, RBM25, RAB37, MTA2, LLGL2, NDEL1, SKIC2, AP3D1, KRTCAP2, PDZD11, CLEC4M, PPIE, ZNF311, SCYL1, CHD9, ZNF266, RPL4, NR2C2AP, MICU2, B2M, CAPRIN2, SFT2D1, PEAR1, IPO4, SLC20A1, DDX11, GSAP, NMRK1, CD300A, INTS6, ILK, NDUFA10, DCTN2, SIGMAR1, AP1G1, ALKBH6, RBMX, IFRD2, TTC19, TSEN54, KTN1, GOLGA8M, CMYA5, EGLN2, SLC35H1, SLC43A2, RPL18, PHF1, RAPGEF3, ASIC3, ARHGAP21, LYPLA2, AHCY, TMEM120A, UBE2Q1, ZNF276, DPAGT1, BCS1L, GMPR2, HSD17B4, GUK1, ZDHHC5, CBS, METTL4, EIF4A1, EIF4G1, GMFG, IRAK1, ADHFE1, SRRM2, ROBO3, GTPBP3, DHRS13, HSPE1, PNPT1, GPATCH4, BCKDHA, DDX39A, TMEM91, CAD, ANKRD13B, AKR1B1, CHKB, MBD1, ARHGAP26, CDC42SE1, CENPT, TMEM161A, PSD4, RPAIN, PLK2, NDUFS2, PSME1, TRMT2B, DMTN, MFAP4, LPCAT3, RPL28, CCAR2, UCK1, AP5Z1, CUEDC1, MROH6, ACSM1, TMEM218, COL25A1, ROMO1, B9D1, KATNB1, IQCK, LSS, HMGN1, FBXW5, ZNF383, TMEM141, COMMD3, RNF214, HLA-F, SF3A2, SAMD8, PIH1D1, ABTB1, PARP1, VARS2, PPP2R1B, TMEM107, HLA-A, NFE2L1, CD46, IDI1, TRIM16, RAB26, AQP3, BIN2, C8G, NUP35, ARL6IP4, POLR1C, CDC45, ZNF385A, TGOLN2, RPL10, TSLIG3C, KMT2D, CEP350, PSMC1, MATR3, MICALL2, ABCB8, MAPKBP1, DBN1, ITPRID2, GPAT4, NUP54, RLIG1, NAA40, RCHY1, ECH1, RASSF4, MITD1, SLC25A44, GOLGA8A, RTF2, NIT2, MED13L, MYO15A, TSPAN31, MANSC1, XPNPEP1, PITPNM1, TMEM106A, DUS1L, ZDHHC4, RGS1, ZBED11, CUTA, GTPBP2, DEF8, TBL3, CCDC90B, VPS51, RACK1, CDK4, CIMAP3, FZD6, SPAG8, RPS18, CAPN10, PACS2, TCOF1, PAQR6, RNPEPL1, CPSF1, TNFRSF25, MAPK3, RFC5, SCARF1, RMND5B, SENP3, FES, WDR74, ARFGEF1, DNAH10, USP42, PRICKLE4, TMEM150A, EHMT2, TRPM7, EPOR, RWDD2B, LRCH4, STMN1, CELSR3, ACAA1, CCS, NEDD1, SNAP23, POFUT2, FTSJ1, VDAC2, RPLP0, BTF3, PPFIA3, KRT18, USP15, ADCY7, CANT1, NABP2, KCNAB3, FAHD2A, TMEM147, NAPA, PCBP4, BDNF, ZNF333, TTC3, CARS1, QSER1, RNF181, ZFYVE19, CAPN1, TIMELESS, JMJD7-PLA2G4B, PRX, SLC2A4RG, ARHGAP27, SIRT7, RBM45, FER1L5, FXR1, CFP, ACAD11, HNRNPM, BCO2, SH2D3A, EPS8L1, CYP27B1, SLFN13, CDCA5, DYNC1H1, TRAPPC6B, USP39, SRRM1, SMTN, RPS7, DHX8, PITRM1, RBM5, PRKCSH, RASAL3, POLR3GL, SHPRH, NOL11, GCGR, RMC1, XBP1, SEC24C, GSDMD, NARS1, DECR2, NIP7, RAB11FIP1, PDHB, ECM1, POMZP3, PFKL, CLN3, SARAF, NDUFV1, LDHD, GDI2, PPP2R2A, BECN1, TUBA1A, GALT, ZSCAN2, NCKIPSD, NADSYN1, ABHD11, FANK1, AKAP8L, NR1H2, RPS20, CEP128, ARHGAP4, MCM7, ACAD9, MUS81, CXorf38, BRAT1, RELT, MRPL4, AQR, TSPYL2, ZFYVE26, ANK1, RREB1, GAS2L1, MRPS7, HARS2, EEF1D, PYCR1, PRR14, CRTC2, ALKBH2, GATD3, MAP2K2, PSME2, CFAP119, BTN3A2, ELP5, KLF6, ATPAF2, WDTC1, SLC29A1, ATG4B, OVGP1, GGT1, SLC2A3, HERC5, RHBDF2, EEF2KMT, HNRNPA1, EED, ACTR3, GMPPA, C6orf136, RPL13, ARL8A, RGS12, NSMCE1, CSF1R, TBCA, GDPD3, MED15, FUT1, SUN2, TMC6, RPGR, NFKBID, BTN3A3, DUSP28, DHX38, TMEM98, ZMIZ2, LIMD2, DDX39B, SNRNP25, PGLYRP2, ZBTB35, ALG10, GNAS, GGH, ADAMTS10, PRC1, UHMK1, NSUN5, PRP4K, NLRP2, EGFL8, MS4A6A, PPIA, NT5C3B, PDCD2L, SSB, SIPA1L1, PPP1R8, HSH2D, GTF2H4, RNF123, PRPF39, COASY, RBM19, DUS3L, SLU7, TRAPPC4, WRAP53, ALAD, PHAF1, PPP1R12A, BRPF1, TOP3B, NAGA, JTB, STARD5, SLC3A2, AASS, SPHK1, THEMIS2, DNMT1, SSBP4, POLR2G, CSRP1, HMG20B, PHF12, SULT1A2, ARHGEF39, SGK1, DCTN1, GIGYF1, SCARB1, SREBF1, RPS6KB2, ATXN7L2, TM7SF2, VPS52, CHCHD5, CIAO1, UROD, PPP1R12C, NUDT22, CRELD1, LRRC46, DNAJC4, ANKRD13D, CSMD2, KIAA1217, DEDD, PSMD2, PELP1, MFN1, GGA3, NCKAP5L, DDX47, TMX2, CYTH2, TMEM129, P3H1, HAX1, CAPN11, ASL, MYO9B, PLEKHG4, FLOT1, HEMK2, PRG2, USP34, VAMP1, ZMYM3, SPSB3, TAF1C, FAHD2B, CIITA, NME3, MUTYH, PTGR2, CHRNB1, KDM8, CSNK1D, ATXN2L, ZFPL1, RBM39, CD274, NEURL4, SYMPK, TIMM21, GRK2, RHOC, BLTP2, ECI2, GBA2, TMEM175, CDCA2, SLC41A3, CXCL3, STARD3NL, TAP1, EMD, RPL10A, PNPLA6, GTF2H2C, GPS1, METTL22, PTMA, SLC10A3, RGP1, SETMAR, FAM219B, AAAS, H3-3B, CLEC2D, ZGPAT, FCGRT, NLRC5, SPATA7, PDE4A, CTU2, PIP5KL1, RABL6, GTF2F1, TNS1, TFAP4, PLEKHA1, DRAP1, CIMIP2A, BAP1, CFAP410, CD37, KRI1, HDGFL2, SCRIB, HCFC1, U2AF1, ZNF593, ABCD4, PLEKHJ1, LST1, SLC25A14, KIF18B, NOL8, RMP64, DDX17, YDJC, HDLBP, PFKM, AP1G2, C9orf72, NXF3, NAA10, USP20, COMMD4, GCA, ACTG1, PCCB, EXOSC8, TBK1, ITIH4, ZCCHC8, TAF6, GBGT1, CEACAM19, CPSF7, MLXIP, RAD52, TNFRSF10B, SLC25A45, EIF4A2, CTPS1, SLC35B1, MAD2L2, BRF1, ATG16L1, NOXRED1, P2RX1, RPS15, RENBP, CHCHD7, SPAG5, NOSIP, NPRL2, EIF6, RPS9, SMC4, DYNLL1, EPHA1, C21orf58, PPOX, EXOC3, MYRF, USP2, TRIM28, ISCU, DLG1, CARM1, MICAL1, LDLRAP1, HERPUD2, TIE1, DAP3, ZSCAN25, ZNF3, RAN, EIF3D, STAT2, ZFAND1, GCDH, ICAM3, NEK8, STOML2, NELFE, ST3GAL1, UCKL1, PSMC3IP, PABPC1, ZFP30, BTBD19, CCDC24, GRSF1, UBC, AP2A1, HEXD, SNX17, PSMA1, RNASEK, SUPT6H, P4HA2, RNF167, RANBP1, INTS8, FBXO27, FASTKD4, ATF3, CDCA7, NELFCD, CYB5R1, CCER2, SCLY, PLCD1, RRM2, SIRT6, DCXR, HELZ2, CDK11A, STX4, CHTF18, PDE4DIP, RSRP1, SPIN2B, DCLRE1B, TSPAN4, MTA1, BEST1, ZWINT, IFT172, SLC25A19, DOCK6, NPIPB4, SLC44A1, XPOT, LAMP1, NARF, LMNTD2, LMO2, TBC1D10A, RPL18A, C8orf58, EWSR1, SLC39A9, EOGT, PRR29, DCAF13, ADCK5, POGLUT2, CARMIL3, AKNA, MED23, FTH1, STAB1, PGAP2, CHMP2A, GPX4, NUCLEOLIN, DHX57, SYNE4, HDAC10, ST7L, METTL17, CTSW, CPNE1, AICDA, ZKSCAN1, GTF3C1, ORMDL1, MAN2C1, C1orf159, L3MBTL2, SLC12A4, NME4, TMEM80, TPP1, EFCAB7, RASL10A, E4F1, STUB1, TMEM79, SAFB, PMM1, MOV10, TRIM22, PRRG2, TPCN1, KAT8, FAM50A, PDPR, INTS6L, ASPSCR1, TRMT112, MSTO1, CROCC, SF1, ABCB1, RIOK3, CTSF, DENND5A, DDX23, TMC8, GATD1, GFUS, THOC5, RIOK1, DYNC1LI1, ZSWIM7, MCRS1, TIAL1, MGAT1, CCDC57, SNRPE, NECAB3, GNB2, ARHGEF1, DBF4B, MGAT4B, IFT43, IDH3G, ZNF76, PIGQ, LPO, CLPTM1L, CLK4, OSCAR, MKNK2, ERICH1, SSX2IP, THOP1, RAD51D, PRPF31, DHX9, MAN2A2, PKN1, ATAT1, TSSC4, NUCB1, MPIG6B, ETHE1, TRIM33, WDR73, DCAF7, BBS1, DVL2, PPP4C, MXD3, MLKL, TEDC2, AMDHD2, RECQL, CCDC88A, SIRT2, TP53, HMBS, IFT22, TPM1, ACAD8, FAAH, MYL6, COPS3, IRF9, NAGK, ZC3H14, CERS2, STAT6, BCLAF1, HIRIP3, ZNF7, RABGGTB, ACTR10, MYO15B, UBA5, CYB5D1, NKIRAS2, FLII, CDIPT, PCYT1A, UBQLN1, CELSR2, BUD23, PA2G4, INVS, SH3BP2, INO80E, TRIM10, SOD2, OXSM, YIF1A, DNAJA3, CYTH4, MARF1, MED22, NLK, RAB34, FASTK, TUBA4A, RBM33, IFT122, TRPT1, EML6, NCF1, KLHDC2, DDX46, CEP95, TLE2, C1D, PHKG2, CACNB3, NSMAF, ZYX, COG4, PHIP, FAM174C, RAD23A, ZG16B, TFR2, TEPSIN, MTO1, ZNF419, REPS1, OTUD5, EIF5A, MOCS2, PPP5C, FZR1, RPS15A, DVL3, PWP2, PLOD3, PNKP, ZSWIM8, GNPTG, PER1, MZF1, TGFB1I1, GMPPB, CC2D1B, WDR46, LRRC41, BRD3OS, RPL8, GGA2, LIME1, IBTK, MVD, ASXL1, ARID5A, EIF3G, C14orf93, UBA52, YBX3, FMO4, LTK, OGFOD2, EXOSC9, KANSL2, PPP1R35, MPV17, PI4KA, SLC75A1, BCL3, PISD, PIGS, HCN3, RSRC2, MYO1F, RNH1, EIF2B4, STAR, DGCR8, CSNK1G2, MIF4GD, MAP4K1, TRPV1, TTC8, OS9, NOP16, CSTPP1, FSCN2, NPC1, FAH, TMEM116, TMUB2, MST1, PIN1, LTBR, DGKA, SLC16A3, SUN1, MTF2, RPS3, CNBP, AAMP, SLC9A5, RUVBL2, NIT1, ZNF232, GET4, ENDOV, MAEA, NPEPPS, MAT2A, GNG5, LDAF1, RIPOR1, VPS26C, CENPV, DDIT3, SIDT2, RPLP1, CYP51A1, MRPL2, RAB3IP, ANXA5, OGT, PSMB4, POLR2I, A2M, HLA-B, KCNH8, HMGA1, CCDC125, PLPP5, PSMD12, REX1BD, HNRNPC, BSDC1, SUPT7L, CSF3R, WDR11, PSMC4, IFT80, STAT5B, MAP4K2, PODXL, PTTG1, ZMYM5, VMA12, PPP1R16A, SHFL, R3HDM4, CHID1, MANBA, WDR90, RPL9, LGALS1, MCM10, ABCF3, CWC15, NMT2, PCSK4, CLCN3, FMNL1, IDH3A, YIPF3, MINK1, FKBP1A, ARAP1, NUP88, AQP10, SMARCD3, TTLL3, POLR2J3, TNFAIP2, NAA25, ERCC3, SEC14L1, CD74, KIF22, APOL3, BIRC5, ITK, PPM1F, CCDC180, PSMD13, BHLHE40, EPC1, EMG1, PHF6, VPS16, TSPAN17, CREBRF, DGKZ, ICOSLG, ELAC2, EIF2A, MFSD2B, PLPPR3, ZNF789, SASS6, UBXN4, CNOT3, SEMA4B, GORASP1, HEXA, TCIRG1, ARHGAP35, ZDHHC12, PTGES2, RPS6KL1, COQ6, NUMA1, PINK1, NT5C, ARPC3, RHPN1, DALRD3, GOLGA2, PROSER3, SLC27A1, AKT2, SPNS2, SGSM3, CDC23, SLC25A39, FKBP2, DHRS1, ABHD16A, HECTD3, SNX32, USP16, LZTR1, MTG1, ILKAP, FBXO8, PLXNB2, TAF15, NLRP1, HDAC6, ANKZF1, WDR55, SRSF7, SHKBP1, SCAMP2, CREB3L4, EIF2B5, LYSMD4, PIGH, FAM228B, ULK3, TMEM33, HMGXB3, MPO, ATP5MC1, EEF1A1, FCSK, CSK, SLC38A7, U2AF1L4, GGNBP2, NECAP2, SLC25A11, CCNL2, DPP7, USP21, PTBP1, MRPL23, SYTL1, RNF44, GMIP, UFD1, RNF40, IQSEC2, APBB1, MLX, CDCA3, MCOLN1, USHBP1, CLCN4, STARD3, SMPD4, ITFG2, STX18, PCIF1, MAP3K12, RANBP3, SLC37A4, TUBGCP6, CCDC74B, CRACR2B, RBBP7, NAALAD2, SNRPA1, THAP7, CKB, YJU2B, CETN2, KLK1, PDCD6, NCAPH2, SHE, TNRC6A, TAF1D, OLFML3, RPS27L, HAUS3, SETD5, RPAP1, PIDD1, ACCS, ATP13A1, FAM133B, TMTC4, SAMD9L, RPSA, AMT, UQCRQ, ZNF226, RASGRP4, PTPN6, RAB4B, RPL7A, PASD1, POLE3, RPL17, FYCO1, TRIM69, TUBGCP4, PRAME, KDM2B, CLPP, IKBKB, GLYCTK, PHF7, NDUFAF7, F11R, DNAJC2, NCOR2, TONSL, PHF20L1, PPP1R7, EPN2, GRINA, CASC3, ZZZ3, PKD1, DPP9, CLEC16A, REC8, CCNK, SHROOM4, SLC25A35, RPL3, MKRN1, SLC2A11, MPHOSPH8, APBB3, MEN1, MRNIP, CIRBP, RPS27, MAP7D1, NCF4, PRIM1, RAB24, ILF3
Column: HEM3-9-e70225-s005.xlsx-Figure_1A_CHRF-288-11-Unnamed_2

Genes (320): PTPRO, SGIP1, VAC14, GOLGA7, GBP5, NCBP2, TAF2, NUP155, CEP41, TNPO1, POLR2K, GBE1, MAPK14, CSNK1G1, SBNO1, KRTCAP2, GFUS, RNPC3, KIFAP3, STXBP5, SRP68, HAL, EED, DRAP1, GOSR1, TTC23, SLC9A9, MAEA, DCP2, TTLL9, SMYD3, VPS16, SRPK2, OCRL, WDFY2, POLR3H, MAPK12, BRF1, PIGN, CHD3, RFX5, USP10, PPP5C, MSH3, NOL8, TCEA1, SFI1, RABGGTA, SLC9A7, STX6, ARMC8, DOCK3, NUP205, AHCTF1, RNF121, SLC12A7, MYH14, CCDC28A, NLK, PCTP, TBCE, ZC3H8, TRAIP, CUL4B, IK, CUL2, SPO11, DOCK2, PLCB3, MATN4, PARP1, XPO5, DCTN6, SLC25A30, SSU72, PIGB, HMBS, CCNT2, VPS35, TMEM33, MORC4, ZDHHC13, CACNA1E, DERL2, UFD1, RAPGEF1, SLC35E3, CUEDC1, SLC66A1, PTEN, ZDHHC9, STK11, SLC12A6, FKBP3, HARS1, RNF17, DERL1, PDE6D, HNRNPLL, MYEF2, HSBP1, CLCN6, SLC12A4, WDR41, GPAA1, CUL1, NUP160, DRG2, AP1M1, LMBR1L, MAPK3, PLCB2, AP2A1, IPO4, CACNA1B, SLC44A4, IPO9, PHB2, TMEM44, EML2, EXOSC1, SCN4A, DDX18, MYH10, PCYT2, BAZ1B, MATN2, LZTR1, RASGRP2, CACNA2D2, PPP2R2A, CGRRF1, MBTPS2, CAPN1, ZDHHC5, MYO10, XRCC5, PCNX1, CHD4, SPCS3, CDK5, EML4, PDCD11, ACTR10, HECTD2, EXOSC2, ALG3, MYO7A, RPL4, ATP6V1A, POLR3C, ZC3HC1, SPCS2, GCA, PLCD1, XPO4, ARPC5L, CYBA, DONSON, PPP2R2D, SRI, LMBR1, EML3, VPS25, ATG3, CACNA1H, SLC44A2, PSMC4, RAPGEF4, DERL3, DDX54, CCNT1, AP4S1, ZDHHC16, CCDC28B, EIF4G3, AOX1, TRIT1, CACNA1G, ERCC5, NUP107, GMFB, TNPO2, ACTL6A, CNIH4, EXO1, ATG9A, ASCC2, MCTS1, SLC9A8, MYO1E, USP2, ZDHHC17, PPIL4, RCL1, SLC12A9, GBP4, BRMS1, SLC8B1, SRP72, INSIG2, PLCD3, SLC12A5, PAXIP1, MAPK8, AP4E1, SLC9A6, ZDHHC8, SLC30A5, SMYD2, TCP1, OXCT1, PDPK1, INSIG1, ARPC5, CACNA1F, CAPN3, NUP210, ZDHHC1, DCTN3, SSR2, POLE2, DISC1, ALG8, PSMA1, DOCK1, IPO11, CHD5, XPO7, NAPG, ZCCHC8, PFDN5, MAPK13, PHYH, DOCK4, SCYL3, HPS1, CAPNS1, PCNX3, CACNA1S, NUP210L, TSPYL2, AP1M2, WDFY1, DDB1, SMAP1, STX8, RPP30, CLCN7, RAPGEF5, YBX2, CATSPER2, MAPK1, USP14, CHD1L, CRAMP1, HIP1, VPS11, SCN11A, PLCB4, GTF2H3, AP2A2, HDHD5, NEDD1, AP4M1, MYH9, TAF1C, CAPN11, CACNA1A, ALG12, EXOSC9, RAPGEF3, GAK, DAP3, CAPN2, TCEA2, MORC3, E2F6, ZC3H6, SSR3, SCN5A, CTNNBL1, CUL4A, GARNL3, RAB6B, RNF123, HIP1R, XDH, RFC5, TSPAN31, CCNK, E2F5, TM2D1, SLC66A3, NOL11, VBP1, E2F3, E2F2, E2F1, VASH1, MAPK9, EXOSC5, USP21, POLR2E, RASGRP1, SRPK1, PLCB1, FCHO1, POLA2, TMEM41B, PEX16, SLC25A14, PRIM1, ZDHHC14, VPS52, RAF1, MAPK11, MTBP, BRMS1L, MYO1F
Column: HEM3-9-e70225-s005.xlsx-Gene_sets_Figure_S2A-Unnamed_0

Genes (511): NUP160, ZDHHC8, MED23, EIF4G3, ZFC3H1, DDX18, USP2, TCTN3, SMS, SPCS2, FBXO38, FCHO1, ADAT2, GBP4, E2F5, EIF3K, MYH14, BRMS1L, PSMC4, PSME3IP1, MLXIPL, MIOS, C2CD3, DDB1, HIP1, HMBS, CHD3, ACTL6A, FIG4, SLC9A8, SMAP2, CRTC2, TMEM161B, EIF3I, SFI1, HSBP1, BRAF, TMEM107, MLST8, CAPNS1, USP10, DCP2, AP2A1, CACNA1H, ZDHHC9, CTNNBL1, POLE2, NOL11, POLR3C, MYEF2, MAPK14, CCNT2, HERC3, CHD5, VPS35, OXCT1, DDX54, WDFY2, UBE2H, ZDHHC1, WLS, SPTSSA, MYO10, DONSON, GFUS, SCN11A, TM2D1, USP21, MED14, DERL1, RNF121, CACNA1B, SPC24, KIFAP3, INTS4, CAPN1, SRPK1, CAPN3, PLCD4, BAZ1B, CACNA1F, TXNRD2, ZDHHC16, SLC44A2, LMBR1L, ARAF, GPN2, NCBP2, CACNA1A, ZDHHC13, CYBA, PIGB, IPO5, BRCC3, CACNA1G, MTBP, MAPK1, SMAP1, POLA2, VASH1, BABAM1, TRAPPC2L, RPL4, SRPK2, RAF1, MAPK3, INPP5B, NUP205, DNA2, IFT88, MAU2, MAEA, GMFB, TRAPPC2, ASCC2, LAGE3, CRAMP1, AP2A2, TMEM80, CCDC28B, RAPGEF5, RNPC3, SLC12A5, NAA15, EXO1, DYNC1LI1, MAGT1, SSR3, VPS25, E2F4, DCTN3, RALGAPA2, SMYD2, CLCN7, DMC1, SSU72, TMEM150A, ZCCHC8, INO80D, EDC4, VBP1, YBX2, MCTS1, IFT74, CACNA1D, MSH3, SLC35B4, RPF1, PAXIP1, NOP2, OCRL, CDC50A, ATP6V1A, CLCN6, POLR3H, MTG1, SSR2, ACTR10, RAPGEF3, WDR11, SPAG17, DRAM2, SCN4A, TMEM44, IPO4, UBA3, CRTC3, EXOSC2, SPCS3, CHD1L, CAPN2, RFX7, ZC3H4, INTS7, UBR3, SLC9A7, DERL2, PFDN5, SGIP1, ZC3HC1, TRIT1, HFM1, TSPAN31, MAPK12, XRCC5, LSM5, LRRFIP2, NOL8, PEX16, MITF, ALG8, THOC2, SPEG, IP6K1, INTS10, LZTR1, AP4S1, DRG2, GBE1, TSEN54, AHCTF1, GOSR1, KCMF1, SACM1L, CATSPER2, GPAA1, VPS11, POLR2E, PLCB1, ATM, TSPYL2, RANBP17, MATN2, MYH9, TRAPPC8, MAPK9, TAPT1, PCTP, TTC23, EML4, RAB6A, AP4M1, NUP210L, HAL, CHD4, SLC9A9, DOCK3, PRIM1, RHBDD3, WDFY1, SBNO2, ARMC9, CRNKL1, VPS16, XPO4, FRA10AC1, FBXO2, TTLL9, UPF1, CDK5, IP6K2, CUL1, LRGUK, HPS1, SRP68, CUL2, GCA, RALGAPA1, CNST, NAA16, PPP5C, XPO7, SLC35E3, NUP155, TXNDC15, SLC12A7, SLC25A14, RNF220, POLR2K, BTAF1, SRSF10, TMEM161A, SPG11, CRTC1, E2F6, DOCK2, XDH, RNF123, MCMBP, GBP3, TAF2, HNRNPM, STX6, AP4E1, MORC4, POLR1E, NUP107, PDE6D, DERL3, VEZT, TMEM150C, CCNT1, STXBP5, NEDD1, MAPK8, TM9SF1, IFT80, IPO9, NUF2, DCAF4, E2F3, ZC3H8, DOCK1, HARS1, WDR1, UBL5, MYO7A, GTF2H3, MYH10, GBP6, RAPGEF4, SLC12A9, TCP1, UTRN, DRAM1, MYO1E, PROX2, USO1, MYO1F, EML3, CCDC28A, CDC45, HNRNPL, NUP210, TMEM87A, ZDHHC14, RAPGEFL1, STX8, ZDHHC17, PLCD1, CUEDC1, ALG12, VAC14, RFX5, ATXN10, TRAPPC10, PCNX1, SLC12A6, SUDS3, TRAIP, STK11, PCID2, SETD1A, PLCB2, TCEA2, CACNA1E, MAPK13, PARP1, TMEM87B, PPP2R2D, EML2, CCDC43, SLC30A5, LMBR1, CAGE1, PLCH1, HTT, CIBAR1, CCNK, PDPK1, ZDHHC5, NAA20, PUS10, KRTCAP2, ARL2, RHBDD2, USP14, NAPG, MATN4, ILKAP, ERCC5, CACNA1S, RASGRP2, TMEM33, PLCD3, CSNK1G1, TGS1, SLC9A6, SBNO1, CUL4A, ARPC5L, CUL4B, TUSC3, EXOSC1, RAB6B, ALG6, GPN1, HSBP1L1, TSPAN13, IK, SMARCE1, IFT122, ARFIP1, PIGN, PTEN, SLC44A4, HARS2, ARL16, CEP170, RCL1, ZDHHC18, E2F2, INSIG2, RASGRP1, MYSM1, BRMS1, GBP2, TBCK, INTS8, GBP5, RASGRP3, HIP1R, PCYT2, FCHO2, CNIH4, SLC66A1, CPLANE2, CAPN11, SMPD4, SNRPE, SRP72, VASH2, WDR91, XPO5, CCDC134, DRAP1, CACNA2D2, RBM33, PHB2, TMEM150B, SLC12A4, PHYH, ATG9A, PPIL4, MLXIP, LSM12, TMEM41B, ATG3, NCBP1, IPO11, E2F1, HECTD2, RINT1, SRPK3, UBXN4, MBTPS2, SLC66A3, GBP7, NR2C2AP, NAT10, ORC3, DISC1, RPP30, NLK, CEP164, SETD1B, VPS52, FKBP3, PLCH2, OBSCN, LLGL1, SCN5A, RABGGTA, SLC25A30, TCTN1, ALG3, PPP2R2A, DOCK4, TNPO1, ARPC5, PGM2L1, MYCBP, DYNC1LI2, PPME1, PSMA1, TCEA1, KANSL2, TAF1C, MYH11, CGRRF1, EED, PLCB4, COA3, AOX1, ZC3H6, TNPO2, MORC3, SRI, DOCK5, RASGRP4, DAP3, ATG9B, CRYZL1, CAMKMT, SPO11, LSG1, CACNA2D4, TMEM231, FHIP2A, INSIG1, MAPK11, SASS6, GAR1, GOLGA7, AP1M2, LLGL2, RAPGEF1, KIF6, RFC5, FHIT, SMYD3, GAK, RAI14, EXOSC5, AP1M1, PDCD11, TBCE, DCTN6, SMC3, GARNL3, PLCB3
Column: HEM3-9-e70225-s005.xlsx-Gene_sets_Figure_S2A-Unnamed_1

Genes (95): USP24, NENF, RABGAP1L, HEMGN, ZFPM1, APOE, LIX1L, KALRN, CTTN, VWF, FGD3, GPR146, CD9, FAM78A, DUSP3, EHD3, LRRC8B, GATA1, UPF1, VCL, PSEN2, ADGRL2, LIMS1, SERPINE2, SMIM5, MRPS23, ITGA2B, ZEB2, GNG11, INPP5A, MRPS18A, THOP1, KHK, SFXN2, PRKAR2B, CMTM3, ACTR6, DLG3, CD180, PDP2, F2R, NRARP, GP9, RAP1B, ABCB4, HIPK2, TNK2, P2RX1, RPA3, SAMD14, S100A1, MICALL2, DNAAF5, RAB27B, DNAJC21, CRCP, UNC119, TGFBR3, PRKCA, RAB28, ELL, ASAP1, RASGEF1B, PTGER3, SLA, CLSTN3, ABCF3, ITGB3, AQP1, MTCL2, HMBS, TSC2, MOB1B, BEX4, BCL2L1, UBE2Q2, GMPR, HAUS3, SLC20A1, SLC14A1, TMEM40, ADCY6, SLC22A3, ADGRL1, GATA2, LAT, GFI1B, PF4, MED4, RALB, TOM1L1, CEP70, TUBA8, PLEK, GSTCD
Column: HEM3-9-e70225-s005.xlsx-Gene_sets_Figure_S4B-Unnamed_0

Genes (190): SGCE, SLC22A15, FHL1, SOCS2, RABGAP1L, CD180, SLC7A4, VCL, MYOM1, NBEA, ICA1, TMSB4X, R3HDM1, CTNNAL1, PLAGL1, ARMC8, STX11, PBX3, GP9, PTGER3, TBXAS1, MINK1, TRIM47, TANC1, CDCP1, ACHE, NRIP2, USP40, GRTP1, KLF6, TULP3, TIMP3, PPIC, SRR, ANKRD33B, TUBB1, PTGS1, GP5, TBXA2R, MFAP3L, PTBP1, ANKRD29, IGF2BP2, MAP3K12, SEMA6C, SERPINE2, GDA, C1GALT1, NCOA3, TMEM40, CUEDC1, P2RX1, KDR, MEIS1, GNG11, TRPC6, SRC, ESAM, LIMS1, SLC35D3, TGM2, SELP, LASP1, ITGA2B, RHOF, PLXNB2, FLI1, DIRAS2, PTN, CALM3, RAP1B, BMP2K, PDE10A, PIGN, ARHGAP6, TMEM38B, AEBP1, SLC14A1, CCDC22, MYLK, PITPNM1, PSTPIP2, PSD3, FSTL1, E2F7, CCND3, PPBP, F10, SRD5A3, F2RL2, PDCD4, SHROOM4, CC2D2A, CTTN, RAB11A, TIPE1, ABCA4, FAM110C, NRGN, RHOBTB3, ITGB3, VWF, MPL, CPD, MANSC1, DNAJC21, EXOC3L2, HIPK2, ATP2A3, PRKCA, STAP2, KIF18B, SLA, HOXA5, BGN, FYN, CKAP2L, PF4, ROBO3, TNRC6A, EHD3, FKBP1B, TIE1, RAB27B, CLEC1B, CD9, CRYL1, PEAR1, PLCB1, ENDOD1, F5, INF2, GHR, PRKG1, ADARB1, PLEK, THBD, UFSP1, TMEM158, CITED2, KLF7, NDN, CAPN3, ALOX5, GAS2L3, GNAZ, MPDZ, ITGA6, MYCN, AIF1L, MEF2C, SRGAP3, CSDC2, KALRN, TUBA8, GP1BB, BMPR1A, CSGALNACT1, DOCK1, PIK3CD, VEZF1, EIF5A2, RAI2, PRR11, TREML1, E2F5, KIF11, ASAP2, ARHGAP29, SLC6A15, SEMA3F, DUSP3, FKBP9, PBX1, RBPMS2, MMRN1, CTDSPL, GP1BA, TPX2, ITSN1, RAB6B, PROS1, TRIM62, DLG3, VASH1, ACTN1, RUNX1, SLC35A5, COMMD5, KCNJ5
Column: HEM3-9-e70225-s005.xlsx-Gene_sets_Figure_S4B-Unnamed_1

Paper: PMC12439484 (part 4 of 4)
